Gene lists read by software from the paper's tables and supplementary files (Rummagene). Names were converted to human gene symbols, whatever the organism studied; row order is not kept.

Genes (11): APCS APOE APP ECM1 FN1 GFAP MAPT NGF NOG PAPPA SNCA
Column: ijms-25-01158.nxml-Table_2-Unnamed_0

Genes (5): APCS APP GFAP NGF SNCA
Column: ijms-25-01158.nxml-Table_3-Unnamed_0

Paper: PMC10816448
